Paper: PMC10933479
Source: Rummagene, which extracts columns of genes from supplementary tables. Genes are given as human symbols even where the study used another organism, and not in the table's order.

Column: 41598_2024_56577_MOESM2_ESM.xlsx-Sheet_1-Unnamed_1
Genes (126): AADAC, AADACL2, ABCA12, ADA2, ADAM28, ALOX15B, ARG1, ARHGAP9, BHLHE41, BPIFC, BTG2, C16orf54, CALML5, CCL18, CCN1, CD177, CD19, CD27, CD38, CD53, CD79A, CDK14, CHST2, CLDN20, COL15A1, CORO1A, CSF2RB, CSF3, CTSH, CXCL1, CXCL13, CXCL6, CXCL8, CYP24A1, CYTIP, DDIT4L, DENND5B, DERL3, DSC1, EAF2, EGFL6, EVI2B, EXPH5, FABP4, FCGR3B, FCRL5, FCRLA, FKBP11, FLG, FLG2, FOS, FPR1, FUT8, GJA3, GLCCI1, GNG7, HBB, HLA-DOB, ICAM2, IGK, IGLL5, IL10RA, IL16, IL1B, IL2RG, IRF4, ITGAL, ITM2C, JAK3, JCHAIN, KLHL6, KRT1, KRT19, KRT2, LAX1, LY9, MAMDC2, MAP2, MEI1, MME, MMP12, MMP13, MMP7, MS4A1, MZB1, NCF4, NPR3, ODAM, P2RY8, PAQR5, PIM2, PLAC8, PLPP5, POF1B, PPBP, PROK2, PTP4A3, RAB30, RAC2, RASSF6, RORA, RPTN, SACK1C, SAMSN1, SEL1L3, SELL, SLAMF7, SLC15A2, SLC16A9, SLC19A2, SLC27A6, SLC2A3, SPAG17, SPAG4, ST6GAL1, STAP1, TAGAP, TDO2, TENT5C, THEMIS2, TNFRSF17, XBP1, XDH, YOD1, ZBP1, ZNF215

Column: 41598_2024_56577_MOESM2_ESM.xlsx-Sheet_1-Unnamed_2; 41598_2024_56577_MOESM2_ESM.xlsx-Sheet2-Trend_check_of_overlapping_DEGs_from_datasets_GSE4290_and_GSE10334
Genes (37): C3, CFI, CLDN10, COBL, COL4A1, COL4A2, CPNE5, CXCR4, CYBA, ELOVL4, ENPP2, EPB41L4B, EPCAM, FCGR2B, HCLS1, ICAM3, LY96, MEF2C, NEFL, NEFM, PDZRN4, PECAM1, PIP5K1B, PLAT, PNOC, RGS1, RGS4, SELE, SELENOM, SFRP4, SH3GL3, SOCS3, SRGN, TAGLN, TMEM176B, TNFRSF19, TYRP1

Column: 41598_2024_56577_MOESM2_ESM.xlsx-Sheet3-Overlapping_differentially_expressed_genes_DEGs_of_GBM_and_PD
Genes (27): C3, CFI, COBL, COL4A1, COL4A2, CXCR4, CYBA, ELOVL4, EPB41L4B, EPCAM, FCGR2B, HCLS1, ICAM3, LY96, NEFL, NEFM, PECAM1, PLAT, PNOC, RGS1, SFRP4, SH3GL3, SOCS3, SRGN, TAGLN, TMEM176B, TYRP1

Column: 41598_2024_56577_MOESM3_ESM.xlsx-Sheet1-The_list_of_genes_in_the_most_relevant_module_of_WGCNA
Genes (11): C3, CXCR4, EPCAM, FCGR2B, ICAM3, LY96, MCC, NEFM, PECAM1, SRGN, TAGLN

Column: 41598_2024_56577_MOESM3_ESM.xlsx-Sheet1-Unnamed_1; 41598_2024_56577_MOESM3_ESM.xlsx-Sheet1-Unnamed_2
Genes (10): C3, CXCR4, EPCAM, FCGR2B, ICAM3, LY96, PECAM1, RGS1, SOCS3, TAGLN

Column: 41598_2024_56577_MOESM3_ESM.xlsx-Sheet1-Unnamed_3
Genes (244): ABCA13, ABCC3, ACTA2, ADAM12, ADAM2, ADM, AEBP1, AIF1, ALG12, ALOX5AP, ANGPT2, ANKZF1, ANTXR2, ANXA1, AQP1, ARSJ, BCL3, BST2, C1QA, C1QB, C1R, C1RL, C1S, C3, C4A, C6orf141, C7orf57, CA12, CA3, CALHM6, CASP1, CAV1, CCL2, CCN1, CCN4, CD14, CD151, CD163, CD93, CEBPD, CELSR1, CFAP96, CFD, CFH, CFI, CHI3L1, CHI3L2, CHST7, CLEC5A, CLIC1, CNGA3, COL1A1, COL1A2, COL3A1, COL4A1, COL4A2, COL6A2, COL6A3, COL8A1, COXFA4L3, CP, CRIP1, CSRP2, CTHRC1, CTRB1, CTSC, CXCL8, CXCR4, DMRTA2, DNAAF3, DNAI3, EFEMP1, EFNA4, EMILIN1, EMP1, EMP3, ENPEP, EPCIP, ERAP2, ESM1, EVC, F13A1, FAM20C, FAM221B, FBLIM1, FBXO17, FCGBP, FCGR3B, FES, FGFBP2, FKBP5, FNDC1, FOLR2, FSIP1, FZD7, GADD45A, GBP1, GBP2, GBP3, GBP5, GDF15, GDPD2, GJB2, GPNMB, GPR82, GPX3, GPX8, H2BC9, HAVCR2, HLA-DRB1, HMCN1, HMOX1, HOXA1, HOXA10, HOXB2, HOXC6, HP, HRCT1, HS3ST3A1, HSPA6, HSPG2, IBSP, IFI30, IGFBP5, IGK, IL13RA1, IL13RA2, IL1R2, IL23A, IL4I1, IRX3, ITGB2, ITGB4, JCHAIN, KCND1, KCNQ2, KIAA0040, LAMB2, LGALS3, LILRB1, LOX, LOXL1, LOXL2, LRRC25, LRRC55, LSP1, LTF, LUM, LY96, LYL1, LYZ, MAP1LC3C, MGARP, MGP, MMP1, MMP9, MS4A4A, MS4A7, MSR1, MYOF, NAMPT, NCF1, NIBAN1, NID1, NID2, NOD2, NPNT, ORM1, P3H2, PCOLCE, PDLIM1, PDLIM4, PDPN, PHLDA2, PKIB, PLA2G2A, PLAU, PLEKHA4, PLP2, PLSCR1, PNLIPRP3, POSTN, PROS1, PRSS23, PTX3, PXDNL, PYGL, RAB38, RBP1, RDH10, RENBP, RGS1, RHOH, RNASE3, S100A10, S100A11, S100A4, S100A6, S100A8, S100A9, SAA1, SCIN, SDSL, SECTM1, SERPINA3, SERPINE1, SERPING1, SERPINH1, SFRP4, SLC16A4, SMIM3, SNAI1, SOCS3, SPOCD1, SRPX, SRPX2, STAB1, STEAP3, STXBP2, SYTL3, TAGLN, TAGLN2, TCIM, TCIRG1, TENT5A, TGFB1I1, TGFBI, THBS1, TIMP1, TMEM45A, TMEM71, TNC, TNFRSF12A, TPRG1, TREM1, TRIP6, TUBB6, UNC93B1, VAMP8, VCAM1, VEGFA, VMP1, VSIG4, WNK4

Column: 41598_2024_56577_MOESM3_ESM.xlsx-Sheet1-Unnamed_4
Genes (638): A4GALT, ACAP1, ACTA2, ADA, ADA2, ADAM12, ADAM19, ADAM28, ADGRL4, AIF1, AIM2, AKNA, AKR1B1, ALKBH5, ALOX15B, ALOX5, ALOX5AP, ALPK2, AMPD1, ANKRD36, ANKRD44, ANXA6, APBB1IP, APLNR, APOBEC3F, APOBEC3G, AQP9, ARHGAP25, ARHGAP45, ARHGAP9, ARHGDIB, ARHGEF2, ARID3A, ARMCX3, ASNS, ASPHD2, ASS1, ATF5, ATP2A3, ATP8B2, B4GALT3, B4GALT5, BCAT1, BCL2A1, BCL2L11, BEX5, BHLHE41, BIN2, BLM, BMF, BMP6, BST2, BTG2, BTK, BTN3A1, BTN3A2, BTN3A3, C11orf24, C16orf54, C1QA, C3, C3AR1, C4B_2, C5AR1, CADM1, CARD8, CASP10, CBFA2T3, CCDC69, CCL18, CCL19, CCL3, CCL5, CCL8, CCM2, CCN4, CCR1, CCR2, CCR5, CCR7, CD14, CD163, CD177, CD180, CD19, CD2, CD200, CD27, CD300A, CD37, CD38, CD3D, CD3E, CD48, CD52, CD53, CD79A, CD79B, CD93, CDK14, CDK2AP2, CEACAM1, CFB, CFI, CHAC1, CHI3L2, CHST11, CHST12, CHST2, CIMAP1B, CKAP2, CLDN10, CLPTM1L, CMTM7, COL4A1, COL4A2, COL4A3, COL4A4, COPG1, CORO1A, COTL1, CPEB4, CPNE5, CPXM1, CR2, CRACR2A, CREB3L2, CRELD2, CRYBB2, CSF1R, CSF2RB, CSF3, CSF3R, CST7, CTSH, CTSS, CTSZ, CXCL1, CXCL12, CXCL13, CXCL3, CXCL5, CXCL6, CXCL8, CXCR4, CYBA, CYBC1, CYFIP2, CYP24A1, CYTH4, CYTIP, DAPK1, DDIT4, DDIT4L, DDX11, DENND1C, DENND3, DENND6B, DEPP1, DERL1, DERL3, DHRS9, DMWD, DNAAF1, DNAJB11, DNAJC1, DNAJC3, DOCK2, DOK3, DUOX2, DUOXA2, DUSP22, DUSP4, DUSP5, DUSP6, EAF2, EDEM2, EGFL6, EHD4, EIF5, ELMO1, ELOVL2, EMP3, ENO2, ENPP2, ENTPD1, EPOR, ERGIC1, ETS1, EVI2A, F13A1, FABP4, FAM107B, FAM117A, FAM20A, FAM20C, FAM78A, FBXO16, FCER1G, FCGR2B, FCGR2C, FCGR3A, FCGR3B, FCGRT, FCMR, FCN1, FCRL5, FCRLA, FCRLB, FERMT3, FFAR2, FICD, FKBP11, FKBP2, FLI1, FMNL1, FMO1, FNDC1, FNDC3B, FOLR2, FPR1, FUCA1, FUCA2, FYB1, G0S2, GABBR1, GANAB, GAS6, GDF15, GIMAP4, GLCCI1, GLDC, GLIPR2, GLRX, GLYR1, GMDS, GMFG, GNG11, GNG7, GNLY, GPR171, GPSM3, GPX7, GSTM1, GSTM2, GSTM5, GTSF1, GUSB, GYPC, GZMB, GZMK, H1-2, H6PD, HBA1, HBB, HBD, HBG2, HCK, HCLS1, HERPUD1, HID1, HLA-DMA, HLA-DMB, HLA-DOA, HLA-DOB, HLA-DQA1, HLA-DRB1, HOXB2, HSD11B1, HSH2D, HSP90B1, HYOU1, ICAM1, ICAM2, ICAM3, IFFO1, IFI30, IFI35, IFNAR2, IFT27, IGDCC4, IGH, IGK, IGLL5, IKBIP, IKZF1, IKZF3, IL10RA, IL16, IL18BP, IL19, IL1A, IL1B, IL24, IL2RB, IL2RG, IL32, IL7R, INHBA, INPP5D, IRF4, IRF8, ISG15, ISG20, ITGA8, ITGAL, ITGAM, ITGAX, ITGB2, ITGB7, ITK, ITM2C, JAK3, JCHAIN, JSRP1, KCNA3, KCNN3, KCNN4, KDELR2, KIF21B, KISS1R, KLF2, KLHL6, KLK6, KLRB1, KLRC4-KLRK1, KMO, KRT19, KRTCAP2, KYNU, LAMA3, LAMC2, LAMP3, LAPTM5, LAT2, LAX1, LBP, LCK, LCP1, LCP2, LIME1, LPXN, LRRC15, LRRN3, LTB, LY9, LY96, LYN, LYZ, MANF, MAP4K1, MARCKSL1, MDK, MDM4, MEF2B, MEF2C, MEI1, MERTK, MFNG, MGAT2, MGAT3, MICB, MLKL, MME, MMP1, MMP12, MMP13, MMP3, MMP7, MMP9, MNDA, MOGS, MPEG1, MPPED2, MS4A1, MS4A4A, MS4A6A, MS4A7, MTHFD2, MUC1, MUC20, MUC4, MYADM, MYDGF, MYO1G, MZB1, NANS, NCF1, NCF2, NCF4, NCKAP1L, NCOR2, NEU1, NEU3, NICOL1, NKG7, NLRC3, NNMT, NOL4L, NUCB2, NUP210, OAS2, ODAM, ODC1, OLFM1, OLFML2B, OSGIN1, P2RX4, P2RX5, P2RY13, P2RY8, PALM2AKAP2, PARM1, PARVG, PAX5, PCDH17, PCED1B, PDE4A, PDE4B, PDE4DIP, PDGFD, PDIA4, PDIA5, PDZRN4, PECAM1, PEX6, PGGHG, PHLDA1, PIK3AP1, PIM2, PIP5K1B, PLA1A, PLA2G2D, PLA2G7, PLAAT4, PLAC8, PLAT, PLCG2, PLEK, PLPP5, PNOC, PNPLA2, POU2F2, PPBP, PPCDC, PPM1M, PPP1R16B, PRDM1, PRDX4, PREB, PRKCB, PRKCSH, PROK2, PRSS22, PSENEN, PSMB9, PTGDS, PTK2B, PTP4A3, PTPN7, PTPRCAP, PTPRJ, PXDN, QPRT, RAB26, RAB30, RAB3A, RAB3IL1, RABAC1, RAC2, RAI14, RARRES2, RASAL3, RASSF2, RASSF4, RBBP4, RBM8A, RCSD1, RDH10, RFLNB, RGCC, RGS1, RGS2, RGS4, RHBDD1, RHOF, RHOH, RIPOR2, RNASE1, RNASE6, RNASET2, RNF166, RPN1, RPN2, RRBP1, RUNX3, SAA2, SAA2-SAA4, SASH3, SCAMP5, SCARA5, SCARB1, SDF2L1, SEC11C, SEC14L1, SEL1L3, SELE, SELENOM, SELENOS, SELENOT, SELL, SELP, SELPLG, SEPTIN1, SEPTIN6, SERPINA1, SERPINB9, SERPINE1, SFRP4, SH2B2, SH3KBP1, SHANK3, SIDT1, SIT1, SLA, SLAMF6, SLAMF7, SLAMF8, SLC12A8, SLC13A5, SLC15A2, SLC17A9, SLC1A4, SLC25A45, SLC2A10, SLC2A14, SLC2A3, SLC2A6, SLC38A10, SLC39A7, SLC7A11, SLC7A5, SLC7A7, SLFN11, SMAP2, SMPDL3B, SNRPN, SNX20, SOCS3, SOD2, SP140, SPAG4, SPATC1L, SPATS2, SPCS1, SPOCK2, SPP1, SRGN, SRM, SRPRA, SRPRB, SSR3, SSR4, ST3GAL1, ST3GAL5, ST6GAL1, ST6GALNAC4, STAT4, STT3A, SYNE1, SYVN1, TAGAP, TAPBPL, TBC1D10C, TBXAS1, TCIRG1, TDO2, TENT5C, TGM2, THEMIS2, THY1, TIMP1, TLR4, TLR9, TMC8, TMEM140, TMEM156, TMEM176A, TMEM176B, TMEM71, TMPRSS2, TMPRSS4, TNFAIP6, TNFRSF10C, TNFRSF17, TNFRSF1B, TNFSF13B, TNS3, TOR3A, TPST2, TRAM2, TRIB1, TRMT2B, TSC22D3, TSPAN11, TSPAN13, TXNDC11, TXNDC15, TXNDC5, TYROBP, UBXN11, UCP2, UGT2B17, VAMP1, VAV1, VCAM1, VCAN, VNN2, VOPP1, VWF, WARS1, WAS, WDFY4, WFS1, WNT2, XBP1, XCL1, XDH, XRRA1, ZBP1, ZC3H12D, ZFAT, ZMYM6, ZNF215, ZNF236, ZNF275, ZNF827, ZNRF3

Column: 41598_2024_56577_MOESM4_ESM.xlsx-Sheet_1-Unnamed_4
Genes (197): ABCA13, ABCC3, ADAM2, ADM, AEBP1, ALG12, ANGPT2, ANKZF1, ANTXR2, ANXA1, AQP1, ARSJ, BCL3, C1QB, C1R, C1RL, C1S, C4A, C6orf141, C7orf57, CA12, CA3, CALHM6, CASP1, CAV1, CCL2, CCN1, CD151, CEBPD, CELSR1, CFAP96, CFD, CFH, CHI3L1, CHST7, CLEC5A, CLIC1, CNGA3, COL1A1, COL1A2, COL3A1, COL6A2, COL6A3, COL8A1, COXFA4L3, CP, CRIP1, CSRP2, CTHRC1, CTRB1, CTSC, DMRTA2, DNAAF3, DNAI3, EFEMP1, EFNA4, EMILIN1, EMP1, ENPEP, EPCIP, ERAP2, ESM1, EVC, FAM221B, FBLIM1, FBXO17, FCGBP, FES, FGFBP2, FKBP5, FSIP1, FZD7, GADD45A, GBP1, GBP2, GBP3, GBP5, GDPD2, GJB2, GPNMB, GPR82, GPX3, GPX8, H2BC9, HAVCR2, HMCN1, HMOX1, HOXA1, HOXA10, HOXC6, HP, HRCT1, HS3ST3A1, HSPA6, HSPG2, IBSP, IGFBP5, IL13RA1, IL13RA2, IL1R2, IL23A, IL4I1, IRX3, ITGB4, KCND1, KCNQ2, KIAA0040, LAMB2, LGALS3, LILRB1, LOX, LOXL1, LOXL2, LRRC25, LRRC55, LSP1, LTF, LUM, LYL1, MAP1LC3C, MGARP, MGP, MSR1, MYOF, NAMPT, NIBAN1, NID1, NID2, NOD2, NPNT, ORM1, P3H2, PCOLCE, PDLIM1, PDLIM4, PDPN, PHLDA2, PKIB, PLA2G2A, PLAU, PLEKHA4, PLP2, PLSCR1, PNLIPRP3, POSTN, PROS1, PRSS23, PTX3, PXDNL, PYGL, RAB38, RBP1, RENBP, RNASE3, S100A10, S100A11, S100A4, S100A6, S100A8, S100A9, SAA1, SCIN, SDSL, SECTM1, SERPINA3, SERPING1, SERPINH1, SLC16A4, SMIM3, SNAI1, SPOCD1, SRPX, SRPX2, STAB1, STEAP3, STXBP2, SYTL3, TAGLN2, TCIM, TENT5A, TGFB1I1, TGFBI, THBS1, TMEM45A, TNC, TNFRSF12A, TPRG1, TREM1, TRIP6, TUBB6, UBD, UNC93B1, VAMP8, VEGFA, VMP1, VSIG4, WNK4

Column: 41598_2024_56577_MOESM4_ESM.xlsx-Sheet_1-Unnamed_5
Genes (587): A4GALT, ACAP1, ADA, ADA2, ADAM19, ADAM28, ADGRL4, AIM2, AKNA, AKR1B1, ALKBH5, ALOX15B, ALOX5, ALPK2, AMPD1, ANKRD36, ANKRD44, ANXA6, APBB1IP, APLNR, APOBEC3F, APOBEC3G, AQP9, ARHGAP25, ARHGAP45, ARHGAP9, ARHGDIB, ARHGEF2, ARID3A, ARMCX3, ASNS, ASPHD2, ASS1, ATF5, ATP2A3, ATP8B2, B4GALT3, B4GALT5, BCAT1, BCL2A1, BCL2L11, BEX5, BHLHE41, BIN2, BLM, BMF, BMP6, BTG2, BTK, BTN3A1, BTN3A2, BTN3A3, C11orf24, C16orf54, C3AR1, C4B_2, C5AR1, CADM1, CARD8, CASP10, CBFA2T3, CCDC69, CCL18, CCL19, CCL3, CCL5, CCL8, CCM2, CCR1, CCR2, CCR5, CCR7, CD177, CD180, CD19, CD2, CD200, CD27, CD300A, CD37, CD38, CD3D, CD3E, CD48, CD52, CD53, CD79A, CD79B, CDK14, CDK2AP2, CEACAM1, CFB, CHAC1, CHST11, CHST12, CHST2, CIMAP1B, CKAP2, CLDN10, CLPTM1L, CMTM7, COL4A3, COL4A4, COPG1, CORO1A, COTL1, CPEB4, CPNE5, CPXM1, CR2, CRACR2A, CREB3L2, CRELD2, CRYBB2, CSF1R, CSF2RB, CSF3, CSF3R, CST7, CTSH, CTSS, CTSZ, CXCL1, CXCL12, CXCL13, CXCL3, CXCL5, CXCL6, CYBA, CYBC1, CYFIP2, CYP24A1, CYTH4, CYTIP, DAPK1, DDIT4, DDIT4L, DDX11, DENND1C, DENND3, DENND6B, DEPP1, DERL1, DERL3, DHRS9, DMWD, DNAAF1, DNAJB11, DNAJC1, DNAJC3, DOCK2, DOK3, DUOX2, DUOXA2, DUSP22, DUSP4, DUSP5, DUSP6, EAF2, EDEM2, EGFL6, EHD4, EIF5, ELMO1, ELOVL2, ENO2, ENPP2, ENTPD1, EPOR, ERGIC1, ETS1, EVI2A, FABP4, FAM107B, FAM117A, FAM20A, FAM78A, FBXO16, FCER1G, FCGR2C, FCGR3A, FCGRT, FCMR, FCN1, FCRL5, FCRLA, FCRLB, FERMT3, FFAR2, FICD, FKBP11, FKBP2, FLI1, FMNL1, FMO1, FNDC3B, FPR1, FUCA1, FUCA2, FYB1, G0S2, GABBR1, GANAB, GAS6, GIMAP4, GLCCI1, GLDC, GLIPR2, GLRX, GLYR1, GMDS, GMFG, GNG11, GNG7, GNLY, GPR171, GPSM3, GPX7, GSTM1, GSTM2, GSTM5, GTSF1, GUSB, GYPC, GZMB, GZMK, H1-2, H6PD, HBA1, HBB, HBD, HBG2, HCK, HCLS1, HERPUD1, HID1, HLA-DMA, HLA-DMB, HLA-DOA, HLA-DOB, HLA-DQA1, HSD11B1, HSH2D, HSP90B1, HYOU1, ICAM1, ICAM2, IFFO1, IFI35, IFNAR2, IFT27, IGDCC4, IGH, IGLL5, IKBIP, IKZF1, IKZF3, IL10RA, IL16, IL18BP, IL19, IL1A, IL1B, IL24, IL2RB, IL2RG, IL32, IL7R, INHBA, INPP5D, IRF4, IRF8, ISG15, ISG20, ITGA8, ITGAL, ITGAM, ITGAX, ITGB7, ITK, ITM2C, JAK3, JSRP1, KCNA3, KCNN3, KCNN4, KDELR2, KIF21B, KISS1R, KLF2, KLHL6, KLK6, KLRB1, KLRC4-KLRK1, KMO, KRT19, KRTCAP2, KYNU, LAMA3, LAMC2, LAMP3, LAPTM5, LAT2, LAX1, LBP, LCK, LCP1, LCP2, LIME1, LPXN, LRRC15, LRRN3, LTB, LY9, LYN, MANF, MAP4K1, MARCKSL1, MDK, MDM4, MEF2B, MEF2C, MEI1, MERTK, MFNG, MGAT2, MGAT3, MICB, MLKL, MME, MMP12, MMP13, MMP3, MMP7, MNDA, MOGS, MPEG1, MPPED2, MS4A1, MS4A6A, MTHFD2, MUC1, MUC20, MUC4, MYADM, MYDGF, MYO1G, MZB1, NANS, NCF2, NCF4, NCKAP1L, NCOR2, NEU1, NEU3, NICOL1, NKG7, NLRC3, NNMT, NOL4L, NUCB2, NUP210, OAS2, ODAM, ODC1, OLFM1, OLFML2B, OSGIN1, P2RX4, P2RX5, P2RY13, P2RY8, PALM2AKAP2, PARM1, PARVG, PAX5, PCDH17, PCED1B, PDE4A, PDE4B, PDE4DIP, PDGFD, PDIA4, PDIA5, PDZRN4, PEX6, PGGHG, PHLDA1, PIK3AP1, PIM2, PIP5K1B, PLA1A, PLA2G2D, PLA2G7, PLAAT4, PLAC8, PLAT, PLCG2, PLEK, PLPP5, PNOC, PNPLA2, POU2F2, PPBP, PPCDC, PPM1M, PPP1R16B, PRDM1, PRDX4, PREB, PRKCB, PRKCSH, PROK2, PRSS22, PSENEN, PSMB9, PTGDS, PTK2B, PTP4A3, PTPN7, PTPRCAP, PTPRJ, PXDN, QPRT, RAB26, RAB30, RAB3A, RAB3IL1, RABAC1, RAC2, RAI14, RARRES2, RASAL3, RASSF2, RASSF4, RBBP4, RBM8A, RCSD1, RFLNB, RGCC, RGS2, RGS4, RHBDD1, RHOF, RIPOR2, RNASE1, RNASE6, RNASET2, RNF166, RPN1, RPN2, RRBP1, RUNX3, SAA2, SAA2-SAA4, SASH3, SCAMP5, SCARA5, SCARB1, SDF2L1, SEC11C, SEC14L1, SEL1L3, SELE, SELENOM, SELENOS, SELENOT, SELL, SELP, SELPLG, SEPTIN1, SEPTIN6, SERPINA1, SERPINB9, SH2B2, SH3KBP1, SHANK3, SIDT1, SIT1, SLA, SLAMF6, SLAMF7, SLAMF8, SLC12A8, SLC13A5, SLC15A2, SLC17A9, SLC1A4, SLC25A45, SLC2A10, SLC2A14, SLC2A3, SLC2A6, SLC38A10, SLC39A7, SLC7A11, SLC7A5, SLC7A7, SLFN11, SMAP2, SMPDL3B, SNRPN, SNX20, SOD2, SP140, SPAG4, SPATC1L, SPATS2, SPCS1, SPOCK2, SPP1, SRM, SRPRA, SRPRB, SSR3, SSR4, ST3GAL1, ST3GAL5, ST6GAL1, ST6GALNAC4, STAT4, STT3A, SYNE1, SYVN1, TAGAP, TAPBPL, TBC1D10C, TBXAS1, TDO2, TENT5C, TGM2, THEMIS2, THY1, TLR4, TLR9, TMC8, TMEM140, TMEM156, TMEM176A, TMEM176B, TMPRSS2, TMPRSS4, TNFAIP6, TNFRSF10C, TNFRSF17, TNFRSF1B, TNFSF13B, TNS3, TOR3A, TPST2, TRAM2, TRIB1, TRMT2B, TSC22D3, TSPAN11, TSPAN13, TXNDC11, TXNDC15, TXNDC5, TYROBP, UBXN11, UCP2, UGT2B17, VAMP1, VAV1, VCAN, VNN2, VOPP1, VWF, WARS1, WAS, WDFY4, WFS1, WNT2, XBP1, XCL1, XDH, XRRA1, ZBP1, ZC3H12D, ZFAT, ZMYM6, ZNF215, ZNF236, ZNF275, ZNF827, ZNRF3

Column: 41598_2024_56577_MOESM4_ESM.xlsx-Sheet_1-Unnamed_15
Genes (42): ACTA2, ADAM12, AIF1, ALOX5AP, BST2, C1QA, CCN4, CD14, CD163, CD93, CFI, CHI3L2, COL4A1, COL4A2, CXCL8, EMP3, F13A1, FAM20C, FCGR3B, FNDC1, FOLR2, GDF15, HLA-DRB1, HOXB2, IFI30, IGK, ITGB2, JCHAIN, LYZ, MMP1, MMP9, MS4A4A, MS4A7, NCF1, RDH10, RHOH, SERPINE1, SFRP4, TCIRG1, TIMP1, TMEM71, VCAM1
